Paper: PMC12580880 (part 11 of 20)
Source: Rummagene, which extracts columns of genes from supplementary tables. Genes are given as human symbols even where the study used another organism, and not in the table's order.

Column: CAS-116-3066-s010.xlsx-Colon_down-Colon_M_5
Genes (724): AAAS AADAT AAR2 AASDHPPT ABCG1 ABHD17B ABHD5 ABI1 ABLIM2 ABTB2 ACAP2 ACER2 ACOT1 ACOT2 ACTG1 ACTN4 ACVR2B ACVRL1 ADAM10 ADAM15 ADGRG1 ADIPOR1 ADIPOR2 ADRA2A AGGF1 AGPAT1 AGPAT5 AKIP1 ALAS1 ALKBH1 ALKBH8 ANAPC16 ANKRD39 ANKRD46 ANKS3 ANKS6 ANXA2 AP3M1 APAF1 APMAP APOBEC3A ARGLU1 ARHGAP33 ARL6IP1 ARPC1B ARPC3 ARPC5 ASB8 ASRGL1 ATF1 ATG101 ATG2A ATG3 ATP1B3 ATP6V0A1 ATP6V0E1 ATP6V1B2 B4GALT1 BAZ2A BBS10 BCAP31 BCDIN3D BCL10 BCL7A BCORL1 BDKRB1 BDKRB2 BIRC3 BLVRB BRD8 BRI3 BST1 BTG1 C10orf143 C12orf76 C1GALT1 C2CD4A C6orf120 C6orf89 CAB39 CALCOCO2 CAPZA1 CARD14 CARD16 CASP1 CASP10 CASP8AP2 CAST CBY1 CCDC146 CCDC174 CCDC30 CCDC66 CCNL2 CCRL2 CDA CDC40 CDK5RAP2 CDK7 CEMIP2 CENPC CENPT CEP162 CEP295 CEP44 CERS2 CFAP20 CHIC2 CHMP2B CIAO1 CILK1 CIMAP1C CISH CKLF CLDN1 CLIC1 CLIC6 CLK1 CLK4 CLPX CMTM8 CNOT6 CNOT6L CNOT8 CNPY4 COA5 COPS7A CPD CPEB3 CPNE3 CPNE8 CREBL2 CTH CUEDC2 CUL7 CXorf38 CYB5R2 CYB5R5 CYP20A1 CYRIB CYSTM1 CZIB DACH1 DBF4B DBNDD2 DCAF17 DCBLD1 DCTN3 DDX17 DEDD2 DENND6B DGKA DHX30 DHX35 DIAPH1 DIDO1 DLL1 DMTF1 DNAJC19 DNMT3A DOK1 DPH7 DRG2 DUSP6 EAF1 EBPL ECHDC2 EDRF1 EFHC1 EHD4 EIF1AD EIF2B1 EIF2D EIF4A3 EIF4ENIF1 EIF4G3 ELP1 EML4 EML5 EMP1 ENOPH1 ENPP4 EPC1 EPHA2 ERCC3 ERI3 ETAA1 EXOC8 EXT1 F11R FAM107B FAM117A FAM161B FAM43A FAS FBH1 FBXO8 FBXW2 FECH FGFRL1 FHAD1 FIP1L1 FKBP1A FKRP FRMD4B FTH1 FTL FUT8 FZD8 G6PD GABPB2 GABRE GADD45A GAS2 GCA GCC1 GCH1 GGNBP2 GIN1 GK GLRX GLUD1 GNG5 GOLGA4 GOLGA5 GOLM2 GPALPP1 GPHN GSK3B HAS2 HAUS5 HAX1 HEMK1 HIRIP3 HMGA1 HMGB2 HMOX2 HNRNPU HYCC2 HYLS1 ICE2 ICOSLG IFITM10 IFNGR1 IGIP IL13RA1 IL1RN IL36R IL7 INO80E INPP1 INPP5E INTS11 IPMK IQGAP1 IREB2 IST1 IVNS1ABP JOSD1 KANSL1 KAT5 KAT7 KCTD18 KCTD4 KCTD9 KDM6A KIAA0753 KLF16 KLHDC10 KRT80 KTN1 L3MBTL2 LACTB LAMP2 LAMTOR3 LAMTOR5 LBR LDHAL6B LENG8 LHFPL2 LIF LIMK1 LIN54 LIN7C LITAF LMBRD2 LMNA LPIN2 LRCH3 LRG1 LRRC41 LRRC47 LRSAM1 LRTOMT LSM14B LSM6 LSMEM1 LUC7L3 LUZP1 LXN MACO1 MACROH2A1 MAGEF1 MAMSTR MAN2A1 MAP2K3 MAPK14 MAPK6 MARCHF3 MAX MBD3 MDM2 MELTF METRNL METTL22 METTL9 MEX3C MIS18BP1 MLH3 MLKL MMP12 MPZL1 MPZL2 MRFAP1L1 MRPL10 MRPL55 MSANTD2 MTERF2 MTERF4 MTF1 MTHFD2 MTNAP1 MTRFR MTSS1 MTX3 MUL1 MXD1 MYH7B MYL12A MYL12B MYO1B MYO1C MYO1E NCOA2 NCOA4 NDRG2 NDUFAF7 NECAP1 NECAP2 NEURL4 NF2 NHLRC2 NIPA2 NISCH NLN NME3 NOCT NPEPPS NRBF2 NRBP1 NREP NT5C3A NT5M NUDCD3 NUDT4 NUDT4B NUMB NUP50 OAF OAZ1 ODR4 OSTF1 OXR1 P2RY2 PABPN1 PAFAH1B2 PARP16 PCDH1 PCGF2 PCNX4 PCYT1A PDCD7 PDLIM1 PDRG1 PGD PHF8 PHLDA2 PIGP PIM3 PIN1 PIP4P1 PKN2 PLA2G15 PLA2G2A PLA2G6 PLA2G7 PLAUR PLSCR1 PNISR PNP PNPLA2 PNPLA7 POGZ POLB POR PPFIA1 PPM1A PRDM11 PRDX6 PRKRIP1 PROSER2 PRPF31 PRR7 PRRT2 PRTFDC1 PRX PTBP3 PTP4A1 PTPN2 PTPRE PUS10 R3HCC1 RAB20 RAB22A RAB32 RAB3D RAB4A RAB5C RAB9A RABL2A RABL2B RAC1 RARRES1 RASD1 RBM22 RBM48 RBM5 RCOR1 RHBDD2 RHOG RIC8B RIN1 RIOK3 RMC1 RMND5A RNF149 RNF19B RNF214 RNF25 RNPC3 RPA1 RPAIN RPAP1 RPAP2 RPP21 RPRD2 RRAS2 S100A16 SACM1L SARAF SARM1 SAT1 SCARB1 SCARF1 SDS SEC11A SEC16A SENP3 SENP8 SEPTIN11 SERINC5 SETMAR SF3B6 SFMBT2 SGF29 SGK1 SGPP1 SGSM2 SH3BGRL3 SH3KBP1 SHKBP1 SHLD3 SIM2 SINHCAF SLC12A6 SLC16A10 SLC1A5 SLC20A1 SLC25A33 SLC25A44 SLC25A46 SLC2A1 SLC30A4 SLC30A5 SLC30A6 SLC31A1 SLC35A5 SLC35B4 SLC3A2 SLC43A1 SLC49A3 SLC49A4 SLC66A2 SLC71A2 SLC7A1 SLC9A6 SLCO5A1 SMAD3 SMAD7 SMPD4 SMURF1 SNAP23 SNAPIN SNRNP70 SNTB1 SOX4 SP140L SPAST SPIN3 SPOCD1 SPRED2 SPRY4 SPTSSA SPTY2D1 SRGAP1 SRRM2 SRSF5 SRSF9 SSTR2 STAM2 STARD3 STEAP1 STK24 STOML1 STXBP3 SUFU SUPT20H SWT1 SYNE2 TAB3 TAGLN2 TALDO1 TBC1D22B TCP10L TFCP2 TFIP11 THEM4 THTPA THUMPD2 THYN1 TIAL1 TICAM1 TIMM44 TINAGL1 TLNRD1 TMA7 TMBIM1 TMEM120A TMEM167A TMEM17 TMEM181 TMEM222 TMEM242 TMEM248 TMEM258 TMEM267 TMEM268 TMEM33 TMEM38B TMEM50A TMSB10 TMSB4X TMX1 TNFRSF10A TNFRSF11B TNFRSF12A TNFRSF21 TNIP1 TOM1 TOM1L2 TOPBP1 TP53I11 TPK1 TPM3 TRAM1L1 TRERF1 TRIM26 TRMT10B TRMT13 TRMT1L TRMT2A TSPAN13 TSPOAP1 TTC14 TVP23B TXNDC12 TXNDC9 TYRP1 UBAP2 UBB UBOX5 UHMK1 UHRF2 UPP1 USF3 USP19 USP2 USP33 USP45 UXS1 VN1R1 VPS11 VPS45 WASHC3 WBP1 WDCP WDFY1 WDR24 WDR48 WDR53 WDR73 WIPI1 XRCC1 YIPF4 YWHAE ZBED5 ZBED8 ZBED8L ZBTB39 ZC3H4 ZC3H7B ZC3HC1 ZDHHC18 ZDHHC9 ZER1 ZFAND2A ZFP2 ZFP30 ZFP90 ZKSCAN7 ZMYM1 ZNF112 ZNF133 ZNF135 ZNF140 ZNF16 ZNF175 ZNF180 ZNF181 ZNF2 ZNF214 ZNF217 ZNF225 ZNF234 ZNF248 ZNF250 ZNF260 ZNF264 ZNF283 ZNF284 ZNF302 ZNF32 ZNF350 ZNF362 ZNF383 ZNF397 ZNF404 ZNF419 ZNF45 ZNF461 ZNF48 ZNF484 ZNF493 ZNF501 ZNF502 ZNF514 ZNF527 ZNF528 ZNF530 ZNF546 ZNF550 ZNF551 ZNF570 ZNF577 ZNF585A ZNF585B ZNF594 ZNF599 ZNF605 ZNF610 ZNF613 ZNF614 ZNF615 ZNF616 ZNF618 ZNF622 ZNF623 ZNF630 ZNF641 ZNF649 ZNF658 ZNF662 ZNF689 ZNF691 ZNF696 ZNF706 ZNF746 ZNF772 ZNF777 ZNF780B ZNF783 ZNF786 ZNF793 ZNF84 ZNF875 ZNHIT3 ZSCAN2 ZSCAN20 ZSCAN25 ZSCAN26 ZSCAN29 ZSCAN30 ZSCAN32 ZZZ3

Column: CAS-116-3066-s010.xlsx-Colon_down-Colon_M_503
Genes (187): ABTB1 AFDN ALYREF ARF1 ARF4 ARHGDIA ARPC5L ASH2L ATP6V0C ATXN7L1 BACC1 BAZ1A BID BIN3 BTBD8 C20orf203 CCDC121 CD63 CDC37 CDC42EP1 CENPN CHCHD2 CMC2 CNOT9 CSNK1G2 CTDP1 DET1 DGKD DHFR2 DIABLO DIS3L DNMT1 DOT1L DRC3 E2F3 EFCAB7 EIF5A EIF5AL1 ELK1 EMC3 EMC4 EMC7 ENO1 ENTPD7 EPRS1 ERCC6 ERH ETFBKMT EXOC4 EZH1 FAM217B FAXDC2 FBXL20 FBXL4 FBXO5 GAR1 GATAD2A GNB2 GNPNAT1 GRPEL1 GSTM2 GTPBP2 H2AZ1 HMGN3 HNRNPAB HNRNPH1 IFIT1 IKZF2 IL11RA ILF2 IRAK1 IRAK1BP1 ITIH4 KBTBD6 KBTBD7 KBTBD8 KLHL33 KPNA2 LARP1B LAT LDHA LHPP LRP8 LRRC37B LRRC59 LTAP1 LZTFL1 MAGOH MAPKAPK2 MARVELD1 MCOLN3 MIF MROH7 MTA2 NACC1 NECTIN2 NFKBIB NIBAN2 NME1 NME1-NME2 NME2 NOC4L NPM3 NSMF NT5C2 NUP93 OPHN1 PAIP2B PBDC1 PCMTD2 PGAM1 PLEKHM1 PLIN3 PRICKLE3 PRIMPOL PRMT2IP PSMB3 PSMD14 PTS R3HDM2 R3HDM4 RAB1A RBBP8 RELB RNASEK RNF40 RSRC1 S100A11 SCFD2 SCRN3 SKIC8 SLC12A7 SLC7A11 SLF2 SMIM12 SNRNP40 SNRPB SNRPD1 SNRPD3 SNRPE SNRPF SNRPG SOD1 SPATA2L SPATA7 SRP54 SRSF2 SSBP1 STIMATE-MUSTN1 SURF4 SUV39H2 TATDN2 TBC1D10A TBC1D5 TCEANC TDG TGIF1 THAP6 THAP9 THUMPD3 TIMM10 TIMM17A TMEM178A TMEM185A TNFRSF10B TNFRSF10D TNRC6B TRAF3 TRAF7 TUBA1C TUBB4B UBE2N UBE2S UBN2 VMP1 VPS35L VPS41 XPO6 YPEL3 ZFYVE21 ZNF280D ZNF391 ZNF395 ZNF598 ZNG1F ZXDA ZXDB

Column: CAS-116-3066-s010.xlsx-Colon_down-Colon_M_505
Genes (42): ACOX2 AHCY ANAPC1 AP4M1 ASB16 ASCC3 ATL1 CEP83 DCAF13 DKC1 DNAJC2 EMC1 EXOSC5 FARSB GART GGCT GNL3 HPRT1 IFT172 KCNMB3 MIMS1 MRPL3 PAICS PPA1 PPAT PRPF19 PTDSS1 PUM3 RABGGTB RPL22L1 SF3B3 SSRP1 TBC1D13 TCEAL9 TIMM8A TRAP1 TRIM45 UBTF UTP18 VPS26B WDR89 ZNF121

Column: CAS-116-3066-s010.xlsx-Colon_down-Colon_M_51
Genes (28): BANK1 BLK C12orf42 CCR7 CD19 CLEC17A CNR2 CR2 CXCL13 FCMR FCRL1 FCRL2 FCRL3 FCRL4 FCRLA FDCSP IL24 MS4A1 NIBAN3 P2RX5 PAX5 SHISA8 SNX22 TCL1A TLR10 TNFRSF13C TNFSF11 VPREB3

Column: CAS-116-3066-s010.xlsx-Colon_down-Colon_M_53
Genes (380): AADAT AAR2 AASDHPPT ABHD17B ABI1 ABLIM2 ACAP2 ACER2 ACOT1 ACOT2 ACTG1 ACTN4 ACVR2B ACVRL1 ADAM15 ADGRG1 ADIPOR1 ADRA2A AGPAT1 AGPAT5 AKIP1 ALAS1 ALKBH8 ANAPC16 ANKRD39 ANKS3 ANKS6 ANXA2 APAF1 APMAP ARGLU1 ARL6IP1 ARPC1B ARPC3 ARPC5 ASB8 ASRGL1 ATG3 ATP1B3 BCAP31 BCL10 BDKRB1 BDKRB2 BLVRB BRI3 BST1 C1GALT1 C2CD4A C6orf89 CAPZA1 CARD14 CARD16 CASP1 CASP10 CASP8AP2 CBY1 CCDC174 CCDC30 CCDC66 CCNL2 CCRL2 CDA CDK5RAP2 CDK7 CEMIP2 CENPT CEP162 CEP295 CEP44 CFAP20 CILK1 CISH CKLF CLDN1 CLIC1 CLIC6 CMTM8 CNOT8 COPS7A CPD CTH CUEDC2 CXorf38 CYB5R2 CYRIB CYSTM1 CZIB DACH1 DCBLD1 DCTN3 DDX17 DEDD2 DGKA DHX35 DIAPH1 DIDO1 DLL1 DMTF1 DNAJC19 DNMT3A DOK1 DPH7 DUSP6 EAF1 EBPL EHD4 EIF2D EIF4A3 EIF4ENIF1 EML4 ENOPH1 EPC1 EPHA2 ERCC3 ERI3 EXT1 F11R FAM107B FAS FBH1 FECH FIP1L1 FKBP1A FRMD4B FUT8 FZD8 G6PD GABRE GADD45A GCA GCH1 GLRX GNG5 GPALPP1 GPHN HAX1 HIRIP3 HMGA1 HMGB2 HMOX2 HNRNPU HYCC2 ICE2 ICOSLG IL36R IL7 INPP1 INPP5E INTS11 IPMK IVNS1ABP KANSL1 KAT7 KCTD18 KCTD4 KCTD9 KIAA0753 KLF16 LACTB LAMTOR5 LBR LDHAL6B LENG8 LIF LIMK1 LIN54 LIN7C LITAF LRCH3 LRG1 LRRC47 LRSAM1 LSM14B LSM6 LUC7L3 LXN MACROH2A1 MAN2A1 MDM2 MELTF METTL22 MIS18BP1 MLKL MPZL2 MRPL10 MTERF2 MTNAP1 MTSS1 MTX3 MYL12A MYL12B MYO1B MYO1E NDUFAF7 NECAP1 NECAP2 NIPA2 NISCH NLN NRBF2 NRBP1 NT5C3A NT5M NUDCD3 NUDT4 NUDT4B NUMB NUP50 OAF OSTF1 P2RY2 PABPN1 PAFAH1B2 PARP16 PCDH1 PCGF2 PDCD7 PDLIM1 PGD PHLDA2 PIGP PIM3 PIN1 PLA2G15 PLA2G7 PLSCR1 PNISR PNP POGZ POLB POR PRDM11 PRKRIP1 PROSER2 PRR7 PRRT2 PRX PTBP3 PTP4A1 PTPN2 PUS10 R3HCC1 RAB20 RAB32 RAB5C RAB9A RBM22 RCOR1 RIN1 RMC1 RNF214 RNPC3 RPA1 RPAP2 RPRD2 RRAS2 S100A16 SCARB1 SCARF1 SDS SEC11A SEPTIN11 SERINC5 SETMAR SGF29 SGK1 SGPP1 SGSM2 SH3BGRL3 SH3KBP1 SHKBP1 SINHCAF SLC1A5 SLC20A1 SLC2A1 SLC31A1 SLC35B4 SLC49A3 SLC49A4 SLC71A2 SLCO5A1 SMAD7 SNAPIN SNRNP70 SNTB1 SOX4 SP140L SPOCD1 SPRED2 SRRM2 SRSF9 SSTR2 STOML1 SUPT20H SYNE2 TAGLN2 TALDO1 THTPA THYN1 TLNRD1 TMA7 TMEM120A TMEM17 TMEM258 TMEM268 TMEM33 TMEM38B TMSB10 TMSB4X TNFRSF10A TNFRSF11B TOM1 TOM1L2 TOPBP1 TP53I11 TPK1 TPM3 TRAM1L1 TRMT10B TSPAN13 TSPOAP1 TTC14 TXNDC12 TXNDC9 TYRP1 UBAP2 UBB UBOX5 UHRF2 USP2 UXS1 VN1R1 VPS45 WASHC3 WDFY1 WDR48 WDR53 WIPI1 XRCC1 YWHAE ZER1 ZFAND2A ZFP2 ZFP90 ZKSCAN7 ZNF133 ZNF135 ZNF16 ZNF217 ZNF32 ZNF362 ZNF397 ZNF419 ZNF461 ZNF48 ZNF501 ZNF502 ZNF527 ZNF528 ZNF546 ZNF551 ZNF570 ZNF585A ZNF585B ZNF614 ZNF615 ZNF622 ZNF641 ZNF649 ZNF658 ZNF772 ZNF777 ZNF783 ZNF84 ZNF875 ZNHIT3 ZSCAN26 ZSCAN30 ZSCAN32 ZZZ3

Column: CAS-116-3066-s010.xlsx-Colon_down-Colon_M_531
Genes (48): ADNP2 ANKLE2 AREG B4GALT5 CCDC71L CCNL1 CCNT1 CDAN1 CDKN1A CHD1 CNNM3 DIS3 ELL ELL2 ETS2 ETV6 FHL2 HEMK2 HIF1A ITPKC JRK MT1A MT1X MYC NAMPT PTX3 RBM4B RCAN1 RND3 RNF145 RUNX1 SERPINB2 SLC11A2 SOAT1 SOD2 SRA1 STAG3 STX5 TMEM165 TMEM42 TRIM52 UBASH3B UGCG WBP11 WTAP ZFP36L2 ZNF30 ZNF572

Column: CAS-116-3066-s010.xlsx-Colon_down-Colon_M_7
Genes (904): ABCA7 ABLIM1 ABRACL ACAP1 ACKR2 ACOXL ACP3 ACTL8 ADA2 ADAM8 ADGRE1 ADM2 ADORA1 AGAP6 AIM2 AIRE AKTIP AMHR2 AMMECR1 AMPD2 AMPD3 ANGPTL6 ANKAR ANKRD22 ANLN ANP32E ANPEP AOAH AP1B1 AP1S3 AP5Z1 APBA2 APOBEC3B APOBR APOC1 APOE APRT AREL1 ARHGAP11A ARHGAP11B ARHGAP17 ARHGAP27 ARHGAP4 ARHGAP45 ARHGAP9 ARHGEF1 ARHGEF19 ARHGEF2 ARID3B ARRDC5 ASF1B ASPM ASTL ATAD2 ATAD5 ATXN2 ATXN7L3 AURKA AURKB BCL11B BEND4 BEND7 BIN2 BIRC5 BLM BLOC1S3 BMP2 BMX BORA BRCA2 BRIP1 BRMS1 BTBD6 BTRC BUB1 BUB1B BUB3 C11orf98 C16orf54 C1orf74 C2orf42 C2orf76 C4BPB C4orf46 C6orf141 CABP4 CACNA1I CAPG CARD10 CARD11 CARMIL2 CARNMT1 CASP8 CATSPERB CCAR2 CCDC134 CCDC137 CCDC15 CCDC150 CCDC88B CCDC88C CCL19 CCL20 CCL22 CCL5 CCNA2 CCNB1 CCNB2 CCNE1 CCNE2 CCNF CCR2 CCR3 CCR4 CCR5 CCR6 CD1C CD1E CD2 CD22 CD226 CD244 CD247 CD300LF CD320 CD3D CD3E CD3G CD40LG CD48 CD5 CD52 CD6 CD7 CD79B CD8A CD8B CD96 CDC20 CDC25C CDC45 CDC6 CDCA2 CDCA3 CDCA4 CDCA5 CDCA8 CDCP1 CDK1 CDK15 CDK5 CDKN3 CDT1 CEACAM3 CELF1 CELSR3 CENPA CENPE CENPF CENPH CENPI CENPK CENPL CENPM CENPO CENPU CENPW CEP126 CEP152 CEP55 CEP85 CERKL CHAF1A CHEK1 CHEK2 CHPF2 CHST13 CIP2A CKAP2 CKAP2L CKB CKS1B CKS2 CLASP2 CLC CLCN5 CLDN23 CLDN9 CLECL1 CLMB CLNK CLSPN CMA1 CNDP2 CNKSR2 COA4 COG4 COQ8A CORO7 CPA3 CRB1 CRIP1 CRIPTO CRLF2 CRLF3 CRTAM CSF2RB CSK CTLA4 CTSC CTSG CTSS CTSW CTTNBP2NL CXCL1 CXCL10 CXCL11 CXCL3 CXCL5 CXCL9 CXCR3 CXCR6 CYBA CYP27B1 DAGLB DAP DBF4 DCAF12 DCANP1 DCP2 DDB1 DDIAS DDX39A DDX56 DEF6 DENND1C DENND2D DEPDC1 DEPDC1B DERL1 DHRS13 DHX8 DIAPH3 DLGAP5 DNA2 DNAJC7 DNAJC9 DOCK10 DOCK5 DPH1 DPM2 DRC4 DSN1 DTL DTWD1 DTX4 DYNC2I2 E2F1 E2F2 E2F7 E2F8 ECT2 EDC4 EEIG2 EIF2B5 ELAVL2 ELF4 ELP4 EME1 EML6 ENO3 ENPP2 EOMES ERCC6L ERLIN1 ERP27 ERVFRD-1 ESCO2 ESPL1 EXO1 EYA3 EZH2 F2R F3 FABP5 FAM110A FAM111B FAM204A FANCA FANCD2 FANCI FASLG FBLN7 FCER1A FCER2 FCHO1 FEN1 FGF11 FIRRM FLAD1 FMN1 FOXJ1 FOXM1 FOXN2 FOXP3 GAB2 GALNT6 GATA1 GATA3 GATB GBP5 GCHFR GCNT1 GCSAML GDAP2 GDF15 GGA3 GINS1 GINS2 GINS4 GLCCI1 GLYATL1 GMIP GNLY GPHRA GPR143 GPR160 GPR171 GPR174 GPR18 GPR55 GPRC5A GRAP2 GRIN2D GRK2 GRK6 GSTCD GTF2H5 GTSE1 GUSB GXYLT1 GZMA GZMB GZMH GZMK GZMM H2AX H3C8 H4C11 HAL HASPIN HDC HELLS HGH1 HGS HID1 HIP1R HIPK2 HJURP HK2 HMGB1 HMGXB3 HMMR HNRNPL HOXD1 HPGDS HPSE HROB HS3ST3B1 HYAL1 HYPK ICA1 ICAM3 ICOS ID1 ID3 IDO1 IFT52 IGFBP2 IKBKG IKZF3 IL17REL IL18 IL1R2 IL21R IL23R IL2RB IL2RG IL32 IL5RA IL7R INCENP IPCEF1 IQGAP3 IRAG2 IRF7 IRF8 ISCU ITGA4 ITGAL ITGAX ITGB4 ITK ITPR3 ITPRIPL1 JAG1 JAGN1 JAML KAT2B KCNA3 KCNE3 KCNK1 KCNQ1 KDM1B KIAA1217 KIF11 KIF14 KIF15 KIF18A KIF18B KIF20A KIF20B KIF23 KIF24 KIF2C KIF3A KIF4A KIFC1 KIR2DL4 KISS1R KLF4 KLHDC7B KLK12 KLK2 KLK3 KLRB1 KLRC4 KLRD1 KLRK1 KNL1 KNSTRN KNTC1 KREMEN1 KREMEN2 LAMA1 LAMC3 LAMP3 LASP1 LAX1 LCK LCOR LDAH LEF1 LENG9 LEPROTL1 LGALS9 LIG1 LIMD2 LIPM LMNB1 LPAR2 LPAR3 LPCAT2 LPXN LRCH4 LRRC45 LSP1 LTA LTB LY9 MAD2L1 MAP3K1 MAP4K1 MAPKAPK3 MARS2 MAS1L MAST3 MATK MCF2L MCM10 MCM2 MCM3 MCM4 MCM5 MCM6 MCM7 MCTP2 MCUR1 MELK MEN1 METTL16 MGAT3 MIS18A MKI67 MLXIPL MMACHC MMP1 MMP10 MND1 MOCS1 MOV10 MPDU1 MPZL3 MS4A2 MSC MSMB MTFR1L MTFR2 MTHFD1 MTMR14 MTUS1 MYBL2 MYD88 MYO1G N4BP3 NARS2 NBEAL2 NCAPD2 NCAPD3 NCAPG NCAPG2 NCAPH NCOR2 NCR3 NCR3LG1 NDC1 NDC80 NDRG1 NEIL3 NEK2 NEK8 NEK9 NEURL3 NFE2L3 NFKBIE NHERF1 NKG7 NLRC3 NLRP2 NOP9 NOSTRIN NT5DC4 NUAK2 NUF2 NUP210 NUSAP1 OIP5 OR2I1 ORC1 ORC6 OSBPL3 OTUD3 OTULINL P2RX7 P2RY10 PAQR4 PARP12 PARP15 PARPBP PASK PATL2 PBK PBX4 PCGF6 PCIF1 PCLAF PCNA PCNX2 PCNX3 PCSK5 PCSK9 PDCD1 PDE6G PDE7A PEX3 PHACTR2 PIMREG PITPNM1 PKD2L1 PKMYT1 PLAT PLAU PLBD1 PLCG2 PLD4 PLK1 PLK4 PLSCR4 PLXNA2 PMM2 PNMA3 POC1A POLA2 POLD1 POLE POLE2 POLQ POLR3K PRAG1 PRC1 PRF1 PRICKLE4 PRIM1 PRKCD PRKCQ PRR11 PRR33 PRR5 PRRG1 PRSS21 PSD4 PSMG1 PSRC1 PTBP1 PTK2B PTK7 PTPN22 PTPN6 PTPN7 PTPRCAP PTPRJ PTPRO PTTG1 PVRIG PYCARD PYHIN1 RAB43 RAB44 RABIF RAC2 RACGAP1 RAD18 RAD51 RAD51AP1 RAD54L RALA RALB RALGAPA2 RAPH1 RASAL3 RASGRP1 RASGRP3 RASSF5 RBM47 RCC2 RDM1 RECQL4 RELL2 REN RETREG1 RFC3 RFC4 RFWD3 RFX5 RGS13 RHBDD1 RHBDD3 RHEX RHOH RIBC2 RIPK3 RMI2 RNASEH2B RNASET2 RNF19A RNPEPL1 RPH3AL RPIA RPS6KA1 RPUSD1 RRM1 RRM2 RTKN2 RUBCNL RUMY1 RUMY2 RUMY4 RUNX3 S100A10 S1PR4 S1PR5 SAMD3 SAMD5 SAP25 SAPCD2 SCML4 SCO2 SDR16C5 SEC23B SEL1L3 SELENOH SEMA4A SEMA4D SEPTIN1 SEPTIN8 SERPINA1 SGO1 SGO2 SH2D1A SH2D1B SH3BP1 SHCBP1 SHISAL2A SIGLEC6 SIGLEC8 SIRPG SIT1 SKA1 SKA3 SKAP1 SLA2 SLAMF1 SLAMF6 SLC12A3 SLC12A8 SLC16A13 SLC18A2 SLC19A1 SLC25A22 SLC25A27 SLC25A43 SLC26A8 SLC27A5 SLC28A3 SLC35F2 SLC45A4 SLC8A3 SLFN12L SLFN14 SLITRK6 SMC2 SMC4 SMG7 SMIM5 SMOC1 SNAPC5 SNX27 SNX5 SNX8 SOWAHD SOX9 SP140 SPAG5 SPC24 SPC25 SPDL1 SPN SPNS3 SPRING1 SPTLC2 ST8SIA4 STAC3 STAMBPL1 STAP1 STAT4 STEAP3 STIL STIM2 STK17B STMN1 STS STX3 STXBP2 SULT1A3 SULT1A4 SULT1B1 SURF6 SUSD1 SUSD3 SUV39H1 SYK SYNDIG1 TACC3 TAOK3 TBC1D10B TBC1D10C TBC1D14 TBC1D2 TBC1D30 TBX21 TCF7 TCIRG1 TDP1 TEC TECPR1 TEDC1 TEDC2 TEN1 TESPA1 TET3 TEX11 TFB2M TFDP1 THAP7 THEMIS THOC3 TICRR TIGD3 TIGIT TIMELESS TK1 TLCD1 TLR5 TM9SF1 TMC6 TMC8 TMEM119 TMEM150B TMEM154 TMEM156 TMEM176A TMEM176B TMEM208 TMEM236 TMEM60 TMEM97 TMIGD2 TMOD3 TMPRSS13 TMPRSS3 TMSB15B TMTC4 TNFRSF11A TNIP3 TNRC6A TNS3 TONSL TOP2A TOR4A TP73 TPSAB1 TPSB2 TPSD1 TPST2 TPX2 TRABD TRAF3IP3 TRAF4 TRAT1 TRIM14 TRIM41 TRIP13 TROAP TSKU TSPAN14 TTC24 TTF2 TTK TTLL10 TXK TYK2 TYMS UBASH3A UBD UBE2C UBE2T UCP2 UHRF1 UMPS UNC5B UNC93B1 USF1 VAMP8 VAV3 VDR VHL VOPP1 VPS37B VPS9D1 VRK1 WDHD1 WDR12 WDR37 WDR55 WDR62 WDR76 WIPF2 WNT10B XCL1 XCL2 XCR1 XRCC2 ZAP70 ZBTB25 ZBTB32 ZBTB9 ZC3H10 ZC3H12D ZDHHC24 ZNF195 ZNF24 ZNF267 ZNF28 ZNF367 ZNF446 ZNF468 ZNF683 ZNF695 ZNF724 ZNF80 ZNF831 ZSCAN5A ZWILCH ZWINT

Column: CAS-116-3066-s010.xlsx-Colon_down-Colon_M_717
Genes (21): ASS1 CHAC2 CSTB GPATCH8 GPRIN1 ISOC1 JPT1 LMNB2 MPLKIP NUDT15 PIGF RNF146 RRAGB SFT2D1 TNRC6C TNS4 TRAF2 TRIM39 TUBE1 ZFP28 ZNF415

Column: CAS-116-3066-s010.xlsx-Colon_down-Colon_M_728
Genes (218): AAR2 ABHD17B ABI1 ABLIM2 ACOT2 ACVRL1 ADGRG1 ADRA2A AGPAT5 ANAPC16 ANKS3 ANXA2 APAF1 APMAP ARL6IP1 ARPC1B ARPC3 ASRGL1 ATG3 ATP1B3 BCAP31 BCL10 BLVRB BST1 C1GALT1 CAPZA1 CARD16 CASP1 CASP10 CASP8AP2 CBY1 CCDC30 CCDC66 CCNL2 CCRL2 CDA CDK7 CEMIP2 CEP162 CEP44 CLDN1 CLIC1 CLIC6 CNOT8 COPS7A CPD CTH CUEDC2 CXorf38 CYRIB CYSTM1 CZIB DACH1 DHX35 DIAPH1 DMTF1 DNAJC19 DNMT3A EAF1 EBPL EHD4 EIF2D EIF4ENIF1 EML4 ENOPH1 EPHA2 ERCC3 F11R FAM107B FAS FIP1L1 FKBP1A FRMD4B FZD8 G6PD GABRE GCA GCH1 GLRX GNG5 HIRIP3 HMGA1 HMOX2 ICOSLG IL36R IL7 INPP1 IPMK IVNS1ABP KCTD4 KIAA0753 LACTB LAMTOR5 LENG8 LIN7C LITAF LRRC47 LRSAM1 LUC7L3 MACROH2A1 METTL22 MLKL MPZL2 MRPL10 MTERF2 MTNAP1 MTSS1 MYL12A MYL12B MYO1B MYO1E NECAP1 NECAP2 NIPA2 NISCH NRBP1 NT5C3A NT5M NUDCD3 NUDT4 NUDT4B NUP50 OSTF1 PAFAH1B2 PARP16 PDCD7 PDLIM1 PGD PHLDA2 PIGP PLA2G15 PLA2G7 PNISR PNP POGZ POLB POR PRDM11 PRKRIP1 PRRT2 PRX PTBP3 PTP4A1 R3HCC1 RAB20 RCOR1 S100A16 SCARB1 SCARF1 SEC11A SEPTIN11 SGF29 SGPP1 SGSM2 SH3BGRL3 SH3KBP1 SLC1A5 SLC2A1 SLC31A1 SLC71A2 SNAPIN SNRNP70 SNTB1 SOX4 SRSF9 SSTR2 SUPT20H TAGLN2 TALDO1 THYN1 TMA7 TMEM120A TMEM17 TMEM258 TMEM268 TMEM33 TMSB10 TMSB4X TNFRSF10A TNFRSF11B TOM1 TOM1L2 TP53I11 TPK1 TPM3 TRMT10B TSPAN13 TXNDC12 TXNDC9 TYRP1 UBAP2 UBOX5 VN1R1 VPS45 WASHC3 WDFY1 WIPI1 XRCC1 YWHAE ZFP2 ZKSCAN7 ZNF133 ZNF135 ZNF217 ZNF32 ZNF362 ZNF48 ZNF501 ZNF502 ZNF528 ZNF546 ZNF585A ZNF585B ZNF658 ZNF777 ZNF875 ZSCAN26 ZSCAN30

Column: CAS-116-3066-s010.xlsx-Colon_down-Colon_M_752
Genes (123): ABRACL ACOXL ACP3 ADM2 ANKRD22 ANPEP AP1S3 APOBR AREL1 ARHGAP27 ASTL BMP2 BRCA2 C1orf74 C2orf76 C4BPB CCDC88C CCL20 CDC6 CDCP1 CEACAM3 CHST13 CLCN5 CSK CTSS CXCL1 DENND2D E2F2 EZH2 F3 FMN1 GALNT6 GDF15 GPR143 GPR160 GPR55 GPRC5A GTF2H5 H4C11 HAL HK2 HPSE ID1 IGFBP2 IL18 IL1R2 IL23R IL2RG IRF7 KCNK1 KCNQ1 KIR2DL4 KLF4 KLK3 KREMEN1 KREMEN2 LAMC3 LGALS9 LIPM LMNB1 LPAR2 LPAR3 MCTP2 MLXIPL MPZL3 NBEAL2 NEK8 NHERF1 NLRP2 NUAK2 OSBPL3 OTULINL PITPNM1 PLBD1 PRAG1 PRR5 PRSS21 PSD4 PTK2B PTPN22 PTPRO RBM47 RIPK3 RPS6KA1 RUBCNL SCO2 SDR16C5 SEL1L3 SERPINA1 SH2D1B SH3BP1 SLC12A8 SLC19A1 SLC26A8 SLC35F2 SOWAHD SOX9 STAC3 STXBP2 SULT1A4 SULT1B1 SUSD1 SYK TBC1D10B TBC1D14 TBC1D2 TET3 TEX11 TLCD1 TMEM150B TMEM236 TMIGD2 TMPRSS3 TNFRSF11A TNIP3 TOR4A TRAF4 TRIM14 TSKU UNC5B VAMP8 VAV3 VDR

Column: CAS-116-3066-s010.xlsx-Colon_down-Colon_M_767
Genes (22): ASPM AURKB BIRC5 BUB1B CDC45 DLGAP5 E2F8 ESPL1 HJURP HMMR IQGAP3 KIF14 KIF18B KIF2C MKI67 NCAPG PCLAF PKMYT1 RRM2 SLC28A3 TROAP UBE2C

Column: CAS-116-3066-s010.xlsx-Colon_down-Colon_M_776
Genes (12): CCNF CDKN3 ECT2 POC1A POLD1 PTTG1 RCC2 SPAG5 SURF6 TFDP1 TIMELESS TTF2

Column: CAS-116-3066-s010.xlsx-Colon_down-Colon_M_780
Genes (42): ADAM8 ADGRE1 ADORA1 BEND7 CCR3 CD300LF CD48 CD7 CKB CLC CSF2RB CTSC F2R FGF11 GBP5 IDO1 ITGAX ITPRIPL1 KISS1R KLHDC7B LAMP3 MATK MSC MTFR1L MYO1G PDE7A PLAT PLAU PTPN7 RAC2 RASGRP3 RASSF5 RHOH S1PR4 S1PR5 SEMA4A SLAMF1 ST8SIA4 STAP1 STIM2 TMEM154 ZBTB32

Column: CAS-116-3066-s010.xlsx-Colon_down-Colon_M_819
Genes (10): CDC42 CYFIP1 MAP3K13 OXSR1 SYAP1 TUFT1 UBE2A UBE2D2 WSB2 YWHAZ

Column: CAS-116-3066-s010.xlsx-Colon_down-Colon_M_82
Genes (418): ABCA7 ABLIM1 ABRACL ACKR2 ACOXL ACP3 ADM2 AGAP6 AKTIP AMMECR1 AMPD2 AMPD3 ANGPTL6 ANKAR ANKRD22 ANPEP AOAH AP1B1 AP1S3 AP5Z1 APOBR APOC1 APOE APRT AREL1 ARHGAP17 ARHGAP27 ARHGAP4 ARHGAP45 ARHGEF19 ARHGEF2 ARID3B ASTL ATAD2 ATXN2 ATXN7L3 BIN2 BLOC1S3 BMP2 BMX BRCA2 BRMS1 BTRC C11orf98 C16orf54 C1orf74 C2orf42 C2orf76 C4BPB C6orf141 CABP4 CAPG CARD10 CARNMT1 CASP8 CATSPERB CCAR2 CCDC137 CCDC88B CCDC88C CCL20 CD320 CDC6 CDCP1 CEACAM3 CELF1 CELSR3 CENPO CEP126 CHPF2 CHST13 CLASP2 CLCN5 CLDN23 CLDN9 CNDP2 CNKSR2 COA4 CORO7 CRB1 CRLF3 CSK CTSS CTTNBP2NL CXCL1 CXCL3 CXCL5 CXCR3 CYBA CYP27B1 DAGLB DAP DBF4 DCAF12 DCP2 DDB1 DDIAS DDX39A DDX56 DEF6 DENND1C DENND2D DERL1 DHRS13 DHX8 DNAJC7 DOCK5 DPH1 DPM2 DRC4 DTWD1 DTX4 E2F2 EDC4 EEIG2 EIF2B5 ELF4 EML6 ENPP2 ERLIN1 ERP27 EYA3 EZH2 F3 FABP5 FAM110A FAM204A FLAD1 FMN1 FOXJ1 GAB2 GALNT6 GCHFR GCNT1 GDAP2 GDF15 GGA3 GMIP GPHRA GPR143 GPR160 GPR55 GPRC5A GRIN2D GRK2 GRK6 GTF2H5 GUSB GXYLT1 H4C11 HAL HGS HID1 HIP1R HIPK2 HK2 HMGXB3 HNRNPL HOXD1 HPSE HYAL1 HYPK ICA1 ICAM3 ID1 ID3 IFT52 IGFBP2 IKBKG IL18 IL1R2 IL23R IL2RG IL32 IRAG2 IRF7 IRF8 ISCU ITGB4 ITPR3 JAG1 JAGN1 KAT2B KCNE3 KCNK1 KCNQ1 KDM1B KIAA1217 KIF3A KIR2DL4 KLF4 KLK2 KLK3 KREMEN1 KREMEN2 LAMA1 LAMC3 LASP1 LCOR LEF1 LENG9 LEPROTL1 LGALS9 LIPM LMNB1 LPAR2 LPAR3 LRCH4 MAPKAPK3 MARS2 MAST3 MCF2L MCTP2 MCUR1 MEN1 METTL16 MGAT3 MLXIPL MMP1 MMP10 MOCS1 MOV10 MPDU1 MPZL3 MSMB MTMR14 MTUS1 MYD88 N4BP3 NBEAL2 NCR3LG1 NDRG1 NEK8 NEK9 NEURL3 NFE2L3 NFKBIE NHERF1 NLRP2 NOP9 NOSTRIN NT5DC4 NUAK2 OSBPL3 OTUD3 OTULINL P2RX7 PARP12 PASK PBX4 PCGF6 PCIF1 PCNX3 PCSK5 PDE6G PEX3 PHACTR2 PITPNM1 PKD2L1 PLBD1 PLCG2 PLSCR4 PLXNA2 PMM2 POLE2 PRAG1 PRKCD PRR5 PRRG1 PRSS21 PSD4 PSMG1 PTBP1 PTK2B PTPN22 PTPN6 PTPRJ PTPRO PYCARD RAB43 RABIF RALA RALB RALGAPA2 RAPH1 RBM47 RELL2 REN RETREG1 RFX5 RHBDD1 RHBDD3 RIPK3 RNASEH2B RNASET2 RPH3AL RPIA RPS6KA1 RPUSD1 RUBCNL S100A10 SAMD5 SAP25 SCO2 SDR16C5 SEC23B SEL1L3 SELENOH SEPTIN8 SERPINA1 SH2D1B SH3BP1 SLC12A8 SLC16A13 SLC19A1 SLC25A22 SLC25A27 SLC25A43 SLC26A8 SLC27A5 SLC35F2 SLC45A4 SLITRK6 SMG7 SMIM5 SMOC1 SNAPC5 SNX27 SNX5 SNX8 SOWAHD SOX9 SPRING1 SPTLC2 STAC3 STAMBPL1 STEAP3 STK17B STS STX3 STXBP2 SULT1A3 SULT1A4 SULT1B1 SUSD1 SYK TAOK3 TBC1D10B TBC1D14 TBC1D2 TBC1D30 TCIRG1 TEC TECPR1 TEN1 TET3 TEX11 TFB2M THAP7 TIGD3 TLCD1 TLR5 TM9SF1 TMC6 TMEM150B TMEM176A TMEM176B TMEM208 TMEM236 TMEM60 TMIGD2 TMOD3 TMPRSS13 TMPRSS3 TMSB15B TMTC4 TNFRSF11A TNIP3 TNRC6A TNS3 TOR4A TPST2 TRABD TRAF4 TRIM14 TRIM41 TSKU TSPAN14 TTLL10 TYK2 UCP2 UMPS UNC5B UNC93B1 USF1 VAMP8 VAV3 VDR VHL VOPP1 VPS37B VPS9D1 WDR12 WDR37 WDR55 WIPF2 ZBTB25 ZBTB9 ZC3H10 ZC3H12D ZDHHC24 ZNF195 ZNF24 ZNF267 ZNF28 ZNF446 ZNF468 ZSCAN5A

Column: CAS-116-3066-s010.xlsx-Colon_down-Colon_M_83
Genes (256): ACTL8 ANLN ANP32E APOBEC3B ARHGAP11A ARHGAP11B ASF1B ASPM ATAD5 AURKA AURKB BIRC5 BLM BORA BRIP1 BTBD6 BUB1 BUB1B BUB3 C4orf46 CCDC134 CCDC15 CCDC150 CCNA2 CCNB1 CCNB2 CCNE1 CCNE2 CCNF CDC20 CDC25C CDC45 CDCA2 CDCA3 CDCA4 CDCA5 CDCA8 CDK1 CDK5 CDKN3 CDT1 CENPA CENPE CENPF CENPH CENPI CENPK CENPL CENPM CENPU CENPW CEP152 CEP55 CEP85 CHAF1A CHEK1 CHEK2 CIP2A CKAP2 CKAP2L CKS1B CKS2 CLSPN COG4 COQ8A CRIP1 CRIPTO DEPDC1 DEPDC1B DIAPH3 DLGAP5 DNA2 DNAJC9 DSN1 DTL DYNC2I2 E2F1 E2F7 E2F8 ECT2 ELAVL2 ELP4 EME1 ENO3 ERCC6L ESCO2 ESPL1 EXO1 FAM111B FANCA FANCD2 FANCI FEN1 FIRRM FOXM1 GATB GINS1 GINS2 GINS4 GLYATL1 GSTCD GTSE1 H2AX H3C8 HASPIN HELLS HGH1 HJURP HMGB1 HMMR HROB INCENP IQGAP3 KIF11 KIF14 KIF15 KIF18A KIF18B KIF20A KIF20B KIF23 KIF24 KIF2C KIF4A KIFC1 KLK12 KNL1 KNSTRN KNTC1 LDAH LIG1 LRRC45 MAD2L1 MCM10 MCM2 MCM3 MCM4 MCM5 MCM6 MCM7 MELK MIS18A MKI67 MMACHC MND1 MTFR2 MTHFD1 MYBL2 NARS2 NCAPD2 NCAPD3 NCAPG NCAPG2 NCAPH NDC1 NDC80 NEIL3 NEK2 NUF2 NUP210 NUSAP1 OIP5 ORC1 ORC6 PAQR4 PARPBP PBK PCLAF PCNA PCSK9 PIMREG PKMYT1 PLK1 PLK4 POC1A POLA2 POLD1 POLE POLQ POLR3K PRC1 PRICKLE4 PRIM1 PRR11 PSRC1 PTTG1 RACGAP1 RAD18 RAD51 RAD51AP1 RAD54L RCC2 RDM1 RECQL4 RFC3 RFC4 RFWD3 RIBC2 RMI2 RNF19A RNPEPL1 RRM1 RRM2 RTKN2 RUMY1 RUMY2 RUMY4 SAPCD2 SGO1 SGO2 SHCBP1 SKA1 SKA3 SLC28A3 SMC2 SMC4 SPAG5 SPC24 SPC25 SPDL1 STIL STMN1 SURF6 SUV39H1 TACC3 TDP1 TEDC1 TEDC2 TFDP1 THOC3 TICRR TIMELESS TK1 TMEM97 TONSL TOP2A TP73 TPX2 TRIP13 TROAP TTF2 TTK TYMS UBE2C UBE2T UHRF1 VRK1 WDHD1 WDR62 WDR76 XRCC2 ZNF367 ZNF695 ZNF724 ZWILCH ZWINT

Column: CAS-116-3066-s010.xlsx-Colon_down-Colon_M_832
Genes (40): ABHD10 APOL6 ATP2A2 BCL3 CD82 CDC7 CDK2 CHAF1B CLSTN3 CPSF4 CSNK1D DNAJC25 EML3 FLOT2 HELB HELZ2 HILPDA HIVEP3 HRH1 HSD17B7 INTS10 IRF1 LDLR LTBR MTHFR NOD1 NUCB1 POLD3 RASL11A RDH10 RFC2 SBNO2 SETDB2 SHC1 SLC39A1 SLC39A14 SUSD6 TEAD4 TNFRSF1A TNFSF14

Column: CAS-116-3066-s010.xlsx-Colon_down-Colon_M_84
Genes (230): ACAP1 ADA2 ADAM8 ADGRE1 ADORA1 AIM2 AIRE AMHR2 APBA2 ARHGAP9 ARHGEF1 ARRDC5 BCL11B BEND4 BEND7 CACNA1I CARD11 CARMIL2 CCL19 CCL22 CCL5 CCR2 CCR3 CCR4 CCR5 CCR6 CD1C CD1E CD2 CD22 CD226 CD244 CD247 CD300LF CD3D CD3E CD3G CD40LG CD48 CD5 CD52 CD6 CD7 CD79B CD8A CD8B CD96 CDK15 CERKL CKB CLC CLECL1 CLMB CLNK CMA1 CPA3 CRLF2 CRTAM CSF2RB CTLA4 CTSC CTSG CTSW CXCL10 CXCL11 CXCL9 CXCR6 DCANP1 DOCK10 EOMES ERVFRD-1 F2R FASLG FBLN7 FCER1A FCER2 FCHO1 FGF11 FOXN2 FOXP3 GATA1 GATA3 GBP5 GCSAML GLCCI1 GNLY GPR171 GPR174 GPR18 GRAP2 GZMA GZMB GZMH GZMK GZMM HDC HPGDS HS3ST3B1 ICOS IDO1 IKZF3 IL17REL IL21R IL2RB IL5RA IL7R IPCEF1 ITGA4 ITGAL ITGAX ITK ITPRIPL1 JAML KCNA3 KISS1R KLHDC7B KLRB1 KLRC4 KLRD1 KLRK1 LAMP3 LAX1 LCK LIMD2 LPCAT2 LPXN LSP1 LTA LTB LY9 MAP3K1 MAP4K1 MAS1L MATK MS4A2 MSC MTFR1L MYO1G NCOR2 NCR3 NKG7 NLRC3 OR2I1 P2RY10 PARP15 PATL2 PCNX2 PDCD1 PDE7A PLAT PLAU PLD4 PNMA3 PRF1 PRKCQ PRR33 PTK7 PTPN7 PTPRCAP PVRIG PYHIN1 RAB44 RAC2 RASAL3 RASGRP1 RASGRP3 RASSF5 RGS13 RHEX RHOH RUNX3 S1PR4 S1PR5 SAMD3 SCML4 SEMA4A SEMA4D SEPTIN1 SH2D1A SHISAL2A SIGLEC6 SIGLEC8 SIRPG SIT1 SKAP1 SLA2 SLAMF1 SLAMF6 SLC12A3 SLC18A2 SLC8A3 SLFN12L SLFN14 SP140 SPN SPNS3 ST8SIA4 STAP1 STAT4 STIM2 SUSD3 SYNDIG1 TBC1D10C TBX21 TCF7 TESPA1 THEMIS TIGIT TMC8 TMEM119 TMEM154 TMEM156 TPSAB1 TPSB2 TPSD1 TRAF3IP3 TRAT1 TTC24 TXK UBASH3A UBD WNT10B XCL1 XCL2 XCR1 ZAP70 ZBTB32 ZNF683 ZNF80 ZNF831

Column: CAS-116-3066-s010.xlsx-Colon_down-Colon_M_873
Genes (41): ARF1 ARHGDIA ATP6V0C BACC1 BIN3 BTBD8 CD63 CDC37 CDC42EP1 CHCHD2 CNOT9 DIS3L DNMT1 DRC3 EIF5A EIF5AL1 ENO1 ERCC6 FBXL4 GNB2 GRPEL1 IKZF2 KBTBD6 LDHA MIF NECTIN2 NME1-NME2 OPHN1 PAIP2B PCMTD2 PGAM1 PSMB3 RNASEK SLF2 SMIM12 SNRPB SPATA2L TBC1D10A TBC1D5 UBN2 ZNF598

Column: CAS-116-3066-s010.xlsx-Colon_down-Colon_M_874
Genes (26): ALYREF EMC4 EPRS1 ERH MAGOH NME1 NME2 NPM3 NUP93 PSMD14 PTS S100A11 SCFD2 SKIC8 SNRNP40 SNRPD1 SNRPD3 SNRPE SNRPF SNRPG SOD1 SSBP1 SUV39H2 TIMM10 UBE2N ZNF395

Column: CAS-116-3066-s010.xlsx-Colon_down-Colon_M_988
Genes (20): ACVR1C AGPAT2 AIFM2 AQP7 CABLES1 CEBPA CRACDL FAH KLB KLHL31 MEST MGST1 MTARC1 PC PEMT PPARG PRXL2A SLC19A3 TC2N TNMD

Column: CAS-116-3066-s010.xlsx-Skin_up-Skin_M_1231
Genes (17): CHM CSPP1 EDEM3 EPC2 ERCC6L2 HACE1 LIN52 MANEA NEK4 RB1 RESF1 SMARCA5 TTF1 UBXN2B ZFYVE16 ZNF181 ZNF322

Column: CAS-116-3066-s010.xlsx-Skin_up-Skin_M_131
Genes (190): ACTR8 ADM2 AMY2B ANGEL2 ANKHD1 ANKRA2 APPBP2 ARID4A ARID4B ASB7 BLTP1 C2orf92 CAPN7 CCDC112 CCDC117 CCDC28A CCDC51 CCNG2 CD46 CDC16 CENPC CEP95 CHPF CILK1 CITED4 CLK1 CLK4 COQ6 CREBRF CRNKL1 CWF19L2 DBT DCAF10 DHX40 DICER1 DMXL1 DNAJB14 DNAJC17 DNAJC27 ERCC5 ERMARD ERVMER34-1 ETAA1 ETNK1 EXOC1 FAM199X FAM76B FAM91A1 FBXO38 FCHO2 FER G2E3 GPATCH2L GPR75-ASB3 GXYLT1 HAUS3 HBP1 HERC3 HESX1 HNRNPH1 HSD17B3 HSDL1 HTATSF1 INO80D IPCEF1 KIFBP KLHL24 KRIT1 KRR1 L3HYPDH LARP7 LEMD3 LRRCC1 MAP3K2 MARCHF6 MED9 MIB1 MICALL2 MIER1 MOB1B MON2 MRE11 MTMR10 MTR MTUS1 MXI1 MYSM1 NKTR NPAT NR2C2 NR3C1 NUDT12 ODR4 OGA OGFRL1 PAQR3 PDS5B PEX1 PHF10 PHF3 PHIP PIK3CA PIKFYVE PJVK PKN2 POLR3F POU2F1 PPFIA1 PPP2R5C PPWD1 PRP4K PRPF38B PTER RAB22A RBBP6 RBM25 RBM26 RC3H1 RC3H2 RCOR3 RFC1 RSBN1L RSF1 RUFY2 SAYSD1 SCML1 SEL1L SEPSECS SETD7 SF3B1 SLC25A36 SLC2A13 SMC3 SMC5 SOS1 SPOP SREK1 SRSF10 SRSF11 SRSF5 STX7 SUN1 TAB2 TADA1 TAPT1 TASOR TBC1D32 TCP11L2 TENT2 TMED8 TMEM41B TNPO1 TNRC6A TRIM23 TRIM33 TSLIG2 TTC17 UFL1 UHRF2 UPF2 UPF3A USP16 USP24 USP33 WAC WDR48 WRN XPO4 YIPF4 YPEL2 YTHDC1 ZDHHC6 ZKSCAN8 ZMYM2 ZMYM4 ZMYM5 ZMYM6 ZNF224 ZNF260 ZNF266 ZNF383 ZNF451 ZNF461 ZNF487 ZNF510 ZNF529 ZNF566 ZNF674 ZNF791 ZNF880

Column: CAS-116-3066-s010.xlsx-Skin_up-Skin_M_1459
Genes (56): ATG12 B3GAT3 C18orf32 CACNB2 CAMLG CDKN2AIP CRBN DORIP1 DSTN EIF4E3 ELF2 EXOSC8 FBXL3 FGFR1OP2 FRS2 GABPA GOPC GTPBP8 HCFC2 HERPUD2 KIAA1143 MAPK8 MBNL1 MDFIC MITD1 NEK7 NPHP3 NUDT11 PCNP PDCL PPP2R5A RAB33B RSRC1 SIRT1 SLMAP SNX2 SNX6 SP4 SYF2 TANK TCEAL1 TCEAL3 TCEAL4 TGDS TMEM38B TOR1AIP1 TRPM7 UBXN2A USP25 USPL1 WBP4 ZBTB41 ZDBF2 ZFAND1 ZNF148 ZYG11B

Column: CAS-116-3066-s010.xlsx-Skin_up-Skin_M_174
Genes (64): ADIPOR2 AMACR ANAPC4 ANKS1A ARF1 ARHGDIA ATF5 ATP2A2 BAG3 BKGD C17orf75 CEP43 CFAP44 COQ3 DMTF1 DNAJC28 IFT80 IL6R KAT2B LRPAP1 LRRC8A METTL25 MRTFA MSANTD2 MTBP MTRF1 NECTIN2 NEK11 NFATC1 NPIPA7 NUDT6 OSGEPL1 PLEKHB2 PRR13 PTPN1 RAB5C RELA RHOG RNASEH1 RNF4 RTN4IP1 SAMD4B SCAI SDF4 SEPTIN9 SETDB2 SF3B2 SLF1 SNRPA SPATA7 SRPRA SSH1 SYVN1 TEX9 TFE3 THRB TMEM248 TRAM1L1 TSGA10 ZDHHC21 ZNF621 ZNF75D ZNRD2 ZSCAN16

Column: CAS-116-3066-s010.xlsx-Skin_up-Skin_M_203
Genes (9): AFAP1L2 ANKIB1 JAK2 PCF11 SKIC3 SMC6 STXBP5 THUMPD1 USP48

Column: CAS-116-3066-s010.xlsx-Skin_up-Skin_M_314
Genes (51): AP1S1 ARF5 ATF2 BBLN BBX BEX3 BEX4 BMI1 BMPR1A CALCRL CASD1 CASTOR1 CDK2 CEP120 CEP170 DCTN3 EFNB1 FAM13B FAM171B GEMIN7 GFPT1 GIPC1 HACL2 IMPA1 LIMCH1 LYPLA2 MIGA1 MRPL43 NADK2 PMF1 POLK PTBP2 RAP2A RDX RNFT1 SEC23A SLC25A24 SMIM29 SPIN1 TBC1D10A TBC1D22A TEN1 TERF1 TMED3 TMEM64 TUT1 UBTD2 UNC119 WASHC4 ZDHHC17 ZMYND11

Column: CAS-116-3066-s010.xlsx-Skin_up-Skin_M_499
Genes (65): ADM2 APPBP2 ARID4B ASB7 CAPN7 CCDC28A CCNG2 CENPC CHPF CILK1 CITED4 CLK1 CLK4 COQ6 CREBRF CRNKL1 CWF19L2 DBT DCAF10 DHX40 DNAJC27 FBXO38 FER GPR75-ASB3 HBP1 HERC3 HSDL1 KIFBP KLHL24 KRIT1 MICALL2 MTMR10 MTUS1 MXI1 NPAT NR3C1 PDS5B PHF3 PTER RFC1 RSBN1L RSF1 RUFY2 SMC3 SOS1 SPOP TAB2 TASOR TCP11L2 TRIM23 UHRF2 UPF2 USP33 WAC WDR48 YIPF4 YTHDC1 ZMYM4 ZMYM5 ZNF260 ZNF383 ZNF461 ZNF510 ZNF566 ZNF674
